Gene lists read by software from the paper's tables and supplementary files (Rummagene). Names were converted to human gene symbols, whatever the organism studied; row order is not kept.

Genes (190): AGR2, AGR3, AIG1, ANKRD37, ANXA1, ANXA4, ARHGDIB, B2M, B9D2, BCAS1, BSCL2, C11orf97, C12orf75, C5AR1, C6, CABCOCO1, CALM1, CALML4, CAPS, CAPSL, CC2D2A, CCDC170, CCDC78, CD24, CD74, CETN2, CFAP107, CFAP126, CFAP251, CFAP263, CFAP276, CFAP298, CFAP300, CFAP45, CFAP53, CFAP57, CFAP77, CFAP90, CFAP95, CFAP96, CFH, CIB1, CIBAR2, CIMAP1B, CIMAP3, CIMIP1, CLMN, CP, CRIP1, CRIP2, CSPP1, CTSS, CTXN1, DAW1, DNAAF1, DNAAF4, DNAAF6, DNAH6, DNAI4, DNAI7, DNALI1, DRC10, DRC12, DRC2, DRC7, DRC8, DRC9, DYNLL1, DYNLRB2, DYNLT1, DYNLT2B, EFHC1, ENDOG, ENKUR, ERP27, FAM229B, FAM81B, FOXJ1, GAS7, GNB4, GOLM1, H3-3A, HABP2, HAGHL, HIPK1, HMGN3, IFI27, IFT22, IFT43, IFT57, IFTAP, IGFBP7, IK, KIF9, LCN2, LDLRAD1, LGALS2, LGALS3, LRRC23, LRRC46, LRRC49, LRTOMT, LYPLA2, MAP1A, MAP3K19, MGST3, MIA, MLF1, MNS1, MORN2, MORN5, MPC2, MS4A8, MTMR12, MUC1, MUC12, NEK11, NME5, NME7, NPHP1, NQO1, NUCB2, NUDC, ODAD4, OSCP1, PACRG, PFN2, PIERCE1, PIGR, PIH1D2, PLAAT4, PLAC8, PLTP, PPIL6, PPP1R42, PPP2R2B, PRDX5, PROM1, PSENEN, RAMP1, RARRES1, RIIAD1, ROPN1L, RSPH1, RSPH14, RSPH4A, RUVBL1, S100A11, SAA1, SAA2, SAMD15, SELENOW, SERPINA6, SLC44A4, SLPI, SNTN, SPA17, SPAG1, SPATA17, SPEF1, SPMIP6, STING1, STK33, STOM, TAGLN2, TEKT2, TIPE1, TMC5, TMEM190, TMEM231, TMEM232, TMEM59, TPPP3, TRNP1, TSPAN1, TSPAN6, TTC29, TUBA1A, TUBA4B, TXN, UBXN10, UCP2, UFC1, VIM, VNN2, WDR38, WDR54, YBX3, ZBBX, ZMYND10
Column: 13046_2026_3668_MOESM1_ESM.xlsx-SData_1-Unnamed_92

Genes (188): ADGB, AGR3, AGTRAP, ANKRD37, ANXA1, ARMC3, BBOF1, BCO2, BSCL2, BTBD16, C11orf97, C7orf57, CAPS, CATIP, CCDC13, CCDC146, CCDC170, CCDC30, CCDC40, CCDC74A, CD164L2, CD9, CEP126, CERKL, CETN2, CFAP126, CFAP144, CFAP157, CFAP184, CFAP221, CFAP263, CFAP276, CFAP298, CFAP300, CFAP43, CFAP45, CFAP53, CFAP77, CFAP90, CFAP91, CFAP95, CFAP96, CIB1, CIMAP1B, CIMAP3, CIMIP1, CIMIP6, CLDN3, CMTM7, CNTRL, CP, CRIP1, CRIP2, CTSD, CTXN1, DAW1, DCXR, DNAAF11, DNAAF4, DNAH11, DNAH12, DNAH6, DNAH7, DNAI7, DNAL1, DNAL4, DNALI1, DRC1, DRC10, DRC12, DRC2, DRC9, DYNC2H1, DYNC2I1, DYNLRB2, DYNLT2B, EFCAB10, EFCAB7, EFHB, EFHC1, EFHC2, ENKUR, FAM227A, FAM229B, FAM81B, FANK1, FOXJ1, FUCA1, H2AC25, HYDIN, IFT140, IFT22, IFT38, IFT57, IFT81, IK, IQUB, JHY, KATNB1, KIF3A, KIF9, KRT19, LCA5, LCA5L, LRRC10B, LRRC34, LRRC71, LRRIQ1, LRTOMT, LY6G5C, LYPLA2, MAP9, MLF1, MNS1, MORN2, MORN4, MORN5, NASP, NEK11, NEK5, NME7, NPHP1, NR2F1, NUDC, ODAD1, ODAD4, OSCP1, P4HTM, PIERCE1, PIERCE2, PKIG, PLAAT3, PLAAT4, PLTP, POLR1C, PPIL6, PRR29, PSCA, RAMP1, RARRES1, RIBC1, ROPN1L, RPGR, RSPH1, RSPH3, RSPH4A, RUVBL1, SELENOW, SMIM22, SMIM5, SMKR1, SOD1, SPA17, SPACA9, SPAG1, SPAG16, SPAG17, SPAG8, SPATA17, SPATA6, SPEF1, SPEF2, SPMIP6, STMND1, STOM, STOX1, SYTL3, TACSTD2, TAGLN2, TBC1D1, TEKT1, TEKT2, TEX9, TMEM231, TMEM67, TPPP3, TSC22D1, TSPAN1, TUBA1A, UBXN11, UFC1, VWA3A, WDR54, WFDC2, ZBBX, ZBTB25, ZC2HC1C, ZMYND10
Column: 13046_2026_3668_MOESM1_ESM.xlsx-SData_1-Unnamed_93

Genes (188): ABCC3, ADD3, AHNAK, AKAP19, ARGLU1, ARHGEF5, ASH1L, ATF3, ATF7IP2, ATXN7L3B, BPTF, BTG1, BTG2, CAMK2D, CAMK2N1, CAMLG, CCDC198, CCN2, CCNI, CD24, CD44, CEMIP2, CHD2, CLINT1, CREB3L1, CSDE1, DDX17, DMBT1, DPYSL2, DUSP6, EDN1, EEF1A1, EEF2, EGR1, EGR3, EIF3A, EIF3E, EIF4B, ERBB3, ETNK1, FAM120A, FARP1, FNIP2, FOS, FOSB, FOXP1, GALNT4, GCC2, GOLGA4, GOLGB1, GOLM1, H2AC6, HNRNPU, HSP90AB1, IQGAP1, IQGAP2, IRF2BP2, JUN, KCTD12, KDM5A, KITLG, KLF3, KLF5, KLF6, KMT2A, KTN1, LIMA1, LIMS1, LMO4, LPP, LRP6, LUC7L3, MAGI1, MATN2, MECOM, MEIS2, MLEC, MT-ATP6, MT-ATP8, MT-CO1, MT-CO2, MT-CO3, MT-CYB, MT-ND1, MT-ND2, MT-ND3, MT-ND4, MT-ND4L, MT-ND5, MTDH, MYADM, NAP1L1, NCOA3, NFIA, NFIB, NR4A1, NUCLEOLIN, OLFM4, ONECUT2, OXR1, PABPC1, PCBP2, PIK3R1, PLA2R1, PNN, POLR2J3, PPARA, PPP1R1B, PTPRF, RAB11FIP1, RBBP6, RBM47, RHOBTB3, ROCK1, RPL13, RPL13A, RPL15, RPL17, RPL21, RPL22, RPL23, RPL23A, RPL27A, RPL31, RPL34, RPL37, RPL37A, RPL38, RPL4, RPL7, RPL9, RPLP0, RPLP2, RPS11, RPS14, RPS16, RPS17, RPS18, RPS2, RPS20, RPS27, RPS27A, RPS29, RPS3A, RPS8, RPS9, RSL1D1, SAMD12, SCAF11, SENP6, SERBP1, SET, SHROOM3, SLC12A2, SLC23A3, SLC40A1, SLC41A2, SLC44A1, SMG1, SOX9, SPTBN1, SRRM2, SYNE2, TACC1, TCF7L2, TGFBR2, TGOLN2, TM9SF3, TMC5, TMEM97, TMT1A, TNRC6B, TOB1, TOMM20, TPM4, TRIB1, TRIM44, TTC3, TUG1, VMP1, VPS13C, WWP1, ZBTB44, ZBTB7A, ZFP36L1, ZFP36L2, ZKSCAN1, ZMYND8
Column: 13046_2026_3668_MOESM1_ESM.xlsx-SData_1-Unnamed_94

Genes (187): ABCC3, ACTN4, AHNAK, AKAP13, ANKRD11, APP, ARGLU1, ARID1B, ARIH1, ATF3, ATP13A3, ATRX, B4GALT5, BPTF, CA12, CCNG1, CCNI, CCNT1, CDK6, CELF1, CEP126, CHSY1, CLTC, CMTM4, COL27A1, CREB1, CSNK1A1, CSNK2A1, CTDSPL, CTNND1, DDX17, DPYSL2, DUSP6, DYRK2, EEF2, EGR1, EGR2, EID1, EIF2AK4, EIF2S3, EIF3A, EIF4B, EMC10, ENC1, ETNK1, FAM120A, FARP1, FAT1, FOS, FOSB, FOXP1, FUS, G3BP1, GATAD1, GNE, GOLGA4, GOLGB1, GPATCH8, GPRC5A, GSK3B, GTF2I, HEXIM1, HNRNPH1, HNRNPU, IER5, INTS6, IPO7, IRAK3, IRF2BP2, ITGA6, ITPRID2, ITPRIPL2, JUN, KCTD12, KHDC4, KHDRBS1, KITLG, KLF5, KPNB1, LCOR, LIMA1, LMO4, LPP, LRPPRC, LUC7L3, MACF1, MCL1, MECOM, MEGF9, MGAM2, MIDN, MINDY2, MSI2, MT-ATP6, MT-CO1, MT-CO3, MT-CYB, MT-ND1, MT-ND2, MT-ND3, MT-ND4, MT-ND5, MTDH, NAP1L1, NFIA, NIN, NKTR, NR2F2, NR4A1, NRIP1, NUCLEOLIN, ONECUT3, PABPC1, PCBP2, PCSK7, PIGR, PIK3R1, PLA2R1, PNN, POLR2J3, PPL, PPP2R5E, PPP4R3A, PRKCI, PRPF38B, PRPF40A, PTPRF, PUM1, RBBP6, RBM47, RPL13A, RPL21, RPL23, RPL23A, RPL27A, RPL31, RPL37, RPL37A, RPL38, RPL7, RPLP0, RPLP2, RPS11, RPS16, RPS17, RPS20, RPS27, RPS29, RPS8, RSRP1, SCAF4, SEC31A, SET, SF1, SLC12A2, SLC40A1, SLC44A1, SMG1, SON, SOX9, SPEN, SRRM2, SRSF10, SYNE2, TAF1D, TCF12, TCF7L2, TGFBR2, THBS1, TMC5, TNRC6B, TOB1, TPM4, TRAK1, TRIM56, TUG1, TXNIP, VMP1, WWC1, YTHDC1, ZBTB11, ZBTB7A, ZFP36L1, ZFP36L2, ZKSCAN1, ZMAT3, ZNF207
Column: 13046_2026_3668_MOESM1_ESM.xlsx-SData_1-Unnamed_95

Genes (187): ABHD2, ACTR2, APP, ARGLU1, ARHGAP5, ATF7IP, ATM, ATXN2, ATXN7L3B, BHLHE41, BPTF, BTG1, BTG2, CD44, CDCA7, CDK6, CELF1, CMPK1, COPA, CPD, CSDE1, CSNK1A1, CTDSPL, CTNND1, CYLD, DDX17, DDX5, DEPTOR, DPYSL2, DSP, DUSP6, EEF1A1, EEF2, EHF, EHMT1, EIF4A2, EIF4B, ELAPOR1, ELF3, EML4, ERBB3, ERBIN, ETNK1, FAM117B, FAM120A, FARP1, FGD4, FOXP1, FRY, GALNT11, GALNT4, GFPT1, GOLGA2, GOLGA3, GOLGA4, GOLGB1, GPATCH2L, GTF2I, HIPK2, HMGCR, HNRNPA1, HNRNPU, IQCE, ITPR2, JMJD1C, JUN, KCNE3, KLF5, KLHL24, KMT2A, L3MBTL1, LGR4, LIMA1, LPP, LRRFIP1, LUC7L3, LYZ, MECOM, MED13L, MET, MKLN1, MLXIP, MT-ATP6, MT-CO1, MT-CO3, MT-CYB, MT-ND1, MT-ND2, MT-ND3, MT-ND4, MT-ND4L, MT-ND5, MT-ND6, MUC5AC, MYCBP2, N4BP2L2, NAP1L1, NBR1, NET1, NFAT5, NFIA, NFKBIZ, NHS, NKTR, NPIPB15, PABPC1, PCBP2, PDCD4, PDK4, PLA2R1, PNMA2, PNRC1, POLR2J3, PRPF38B, PRRC2C, PTPRF, RALGAPA2, RB1CC1, RPL13, RPL13A, RPL17, RPL21, RPL22, RPL23, RPL23A, RPL24, RPL26, RPL27A, RPL3, RPL30, RPL31, RPL37, RPL37A, RPL38, RPL39, RPL4, RPL41, RPL5, RPL6, RPL7, RPLP0, RPLP2, RPS11, RPS14, RPS15A, RPS16, RPS17, RPS18, RPS20, RPS27, RPS28, RPS29, RPS6, RPS8, RSRP1, SBNO1, SCAF11, SLC12A2, SLC40A1, SOX4, SPTLC2, ST13, SULT1C2, SYNE2, TAF1D, TAF7, TAOK3, TIA1, TM9SF3, TMC5, TMEM123, TOB2, TPD52, TPT1, TTC3, VEGFA, VMP1, VPS13D, WSB1, ZFP36L2, ZKSCAN1, ZMYND8, ZNF638, ZNF664, ZNF770, ZNF91, ZRANB2
Column: 13046_2026_3668_MOESM1_ESM.xlsx-SData_1-Unnamed_96

Genes (190): ACSL5, ACTR2, ADAR, ADD3, AHNAK, AHR, AKAP9, APLP2, APP, ARID4B, ARL4C, ASH1L, ATP1A1, ATRX, BDP1, BMS1, BPTF, C1GALT1, C5orf24, CANX, CAST, CCDC6, CCNG1, CDK6, CHD4, CHMP4C, CPNE3, CSDE1, CSNK1A1, CTDSPL, CXCL5, DCAF7, DDX17, DDX21, DDX5, DPYSL2, DUSP6, DYNLT3, EDN1, EEF2, EIF1AX, EIF2S3, EIF3A, EIF4B, ENAH, ENC1, ERBB3, FAM107B, FERMT1, FOXP1, G3BP1, GATAD1, GOLGB1, GTF2I, HIPK2, HNRNPA3, HNRNPR, HNRNPU, HSP90AB1, HSPA9, HSPD1, HSPH1, HUWE1, INHBB, INPP4B, IPO7, IRF2BP2, IRS2, ITGA2, ITGA6, JUN, KCTD12, KHDRBS1, KIAA0040, KLF5, KLF6, KPNB1, LDLR, LMO4, LPP, LYPLA1, LYZ, MACF1, MBP, MIB1, MSI2, MT-ATP6, MT-ATP8, MT-CO1, MT-CO2, MT-CO3, MT-CYB, MT-ND1, MT-ND2, MT-ND3, MT-ND4, MT-ND4L, MT-ND5, MT-ND6, MTDH, MTPN, MYCBP2, MYH9, NAP1L1, NDUFS1, NFIB, NIPBL, NONO, NRIP1, NUCLEOLIN, PABPC1, PCBP2, PDZD8, PEG10, PHF20L1, PITPNB, PKP4, PLK2, PPP3CA, PRRC2C, PTPRA, PTTG1IP, PUM1, RAD21, RALGPS2, RB1CC1, RHOB, RNF19A, RPL13A, RPL21, RPL23, RPL23A, RPL27A, RPL31, RPL37A, RPL38, RPL7, RPLP0, RPLP2, RPS11, RPS16, RPS17, RPS20, RPS29, RPS6KA3, RTN4, SEPTIN2, SERBP1, SET, SLC12A2, SLC35F5, SLC38A1, SLC38A2, SLC40A1, SLC7A11, SMAD5, SON, SOWAHC, SOX4, SOX9, SPRY2, SPTBN1, ST13, SYNE2, TCEA1, TEAD1, TM9SF3, TMC5, TNRC6B, TOB1, TPM1, TPM3, TPM4, TPT1, TRPS1, TTC3, TXNIP, UHMK1, WWTR1, XRCC5, XRN2, YME1L1, YWHAB, YWHAG, YWHAZ, ZFP36L1, ZFP36L2, ZFYVE16, ZKSCAN1, ZNF638
Column: 13046_2026_3668_MOESM1_ESM.xlsx-SData_1-Unnamed_97

Genes (188): ACTR2, ADAR, AFF4, AKAP1, AKAP9, ANKRD11, APLP2, ARFGEF1, ARGLU1, ARHGAP32, ARHGAP5, ARID1B, ARPC5, ASH1L, ASPH, ATF3, ATF7IP, ATP9A, ATRX, ATXN7L3B, BDP1, BPTF, BTBD7, BTG2, CANX, CCNG1, CDK13, CELF1, CHD8, CLINT1, COPA, CSNK1A1, CTNNB1, CTNND1, DDX17, DDX5, DDX6, DSP, DUSP6, EEF2, EFNB2, EGR1, EIF2AK2, EIF3A, EPS8, ERBB3, FOS, FOSB, FOXP1, FUS, G3BP1, GATAD1, GCC2, GOLGA4, GOLGB1, GTF2I, HNRNPA2B1, HNRNPA3, HNRNPU, HSP90AB1, HSP90B1, IDS, IQGAP1, JUN, KDM5B, KHDRBS1, KLF5, KLF6, KMT2A, KPNB1, KTN1, LARP1, LMO4, LPGAT1, LPP, LRRFIP1, LUC7L3, MARCKS, MCL1, MIDN, MLEC, MT-ATP6, MT-CO1, MT-CO2, MT-CO3, MT-CYB, MT-ND1, MT-ND2, MT-ND3, MT-ND4, MT-ND4L, MT-ND5, MT-ND6, MTDH, MTPN, N4BP2L2, NAP1L1, NET1, NFAT5, NFIA, NRIP1, NUCKS1, NUCLEOLIN, NUDT4, OXR1, PABPC1, PBX1, PCBP2, PCYOX1, PEG10, PGM2L1, PLA2R1, PNISR, PNN, POLR2J3, PPP2R5E, PRKDC, PRPF38B, PRRC2C, PURA, RB1CC1, RBM25, RBM39, RIF1, RNF19A, RNF213, RPL13A, RPL23, RPL27A, RPL31, RPL37A, RPL38, RPLP2, RPS11, RPS16, RPS17, RPS20, RPS29, SAV1, SET, SF1, SFPQ, SIPA1L1, SKAP2, SMAD5, SMARCA1, SMG1, SON, SORL1, SOWAHC, SOX9, SPTBN1, SRRM2, STK4, SYNE2, TAOK3, TCAF1, TCF7L2, TGM2, TM9SF3, TMC5, TMEM123, TNRC6B, TOB1, TPM3, TPR, TRAK1, TRAM1, TRIB1, TRIM56, TTC3, TUG1, TXNIP, VCAN, VMP1, WAC, WNK1, WSB1, XIAP, YWHAB, YWHAZ, YY1, ZBTB38, ZBTB7A, ZFP36L1, ZFP36L2, ZKSCAN1, ZNF292
Column: 13046_2026_3668_MOESM1_ESM.xlsx-SData_1-Unnamed_98

Genes (186): ACTN4, ADD3, AFF4, AHR, AKAP9, AKIRIN1, ANKRD11, APLP2, APP, ARID1B, ASPH, ATF7IP, ATM, ATP13A3, ATXN7L3B, B4GALT5, BCLAF1, BIRC6, BPTF, BRD2, CAST, CBX3, CCNI, CDK12, CELF1, CEP126, CHD4, CKAP4, CP, CSDE1, CSNK1A1, CYB5B, DDX17, DDX3X, DDX5, DPYSL2, DSP, DST, DUSP6, EEF2, EFCAB14, EGR1, EGR3, EID1, EIF2AK2, EIF3A, FAM217B, FOSB, FUS, GATAD1, GOLGA4, GOLGB1, GOLM2, HEXIM1, HNRNPA2B1, HNRNPK, HSP90AB1, IBTK, IGF2BP2, INTS6, IPO7, ITGA6, JUN, KDM5A, KIF21A, KLF5, KPNB1, LDLR, LGR4, LIMS1, LPP, LRPPRC, LRRFIP1, LUC7L3, MACF1, MARCKS, MCL1, MEIS2, MOSMO, MSI2, MT-ATP6, MT-CO1, MT-CO2, MT-CO3, MT-CYB, MT-ND1, MT-ND2, MT-ND3, MT-ND4, MT-ND4L, MT-ND5, MTHFR, MUC5AC, MUC5B, NAP1L1, NET1, NFAT5, NFIA, NFIB, NFKBIZ, NIPBL, NKTR, NR2F1, NR4A1, NUCLEOLIN, NUFIP2, PABPC1, PATJ, PCBP2, PCDH7, PCM1, PCYOX1, PHF3, PIK3R1, PLA2R1, PNISR, POLR2J3, PPP2R5E, PRKDC, PRRC2C, PTBP3, PTP4A2, PUM1, PURB, RALGAPA2, RB1CC1, RBM39, RIF1, RPGR, RPL13A, RPL23, RPL27A, RPL37A, RPS11, RPS17, RPS20, RPS29, RRBP1, RSRP1, RTN4, SCAF11, SET, SF1, SIGLEC6, SIPA1L1, SKAP2, SLC12A2, SLC35F5, SLC38A2, SLC7A11, SMAD5, SMARCA1, SOX9, SPATS2L, SPTBN1, SREK1, STAT3, SYNE2, TCF7L2, TEAD1, TGM2, TLCD2, TMC5, TMEM106B, TMEM245, TNRC6B, TPM4, TSHZ2, TSPYL1, TTC3, UBR5, USP34, VMP1, VPS13C, VPS13D, WAC, WNK1, WSB1, WWTR1, YWHAB, ZBTB44, ZBTB7A, ZFP36L1, ZFP36L2, ZKSCAN1, ZNF638
Column: 13046_2026_3668_MOESM1_ESM.xlsx-SData_1-Unnamed_99

Genes (188): ABI2, ADD3, AHNAK, ANAPC5, ANKRD11, AP2B1, APLP2, APP, ARGLU1, ARID1B, ASH1L, ATM, ATRX, ATXN7L3B, BAZ2B, BPTF, BRD4, BTG2, CCNI, CD46, CDCA7, CELF1, CHD4, CLDN18, CLINT1, CSDE1, CTDSPL, DARS1, DGKH, DPYSL2, DUSP6, DYRK2, EDN1, EEF2, EGR3, EHF, EIF3A, EIF4B, EIF4G2, ERBB3, ERV3-1, F5, FAM120A, FBL, FOSB, FOXP1, FUS, G3BP1, GATAD1, GATM, GOLGA4, GOLGB1, GPATCH2L, GPRC5A, HADHA, HNRNPA3, HNRNPU, HOOK2, HP1BP3, HSP90AB1, HSPD1, IPO7, IQGAP1, ITGA6, ITPRIPL2, IVNS1ABP, JUN, KANSL1, KDM5A, KHDRBS1, KLF5, KLHL23, KMT2A, KPNB1, KTN1, LMO4, LRP6, LRPPRC, LUC7L3, LYZ, MAN1A2, MDN1, MECOM, MIB1, MLEC, MLXIP, MSI2, MT-ATP6, MT-CO1, MT-CO3, MT-ND1, MT-ND2, MT-ND3, MT-ND4, MT-ND5, MT-ND6, MYC, N4BP2L2, NAP1L1, NFATC2IP, NFIA, NFIB, NKTR, NRIP1, NUCKS1, NUCLEOLIN, NUFIP2, ONECUT3, OSBPL1A, PABPC1, PCBP2, PCM1, PHACTR2, PHF3, PHKB, PKP4, PLEKHS1, PNISR, PNN, POGZ, PRKDC, PTP4A2, PUM1, RALGAPA2, RB1CC1, RBM39, RGP1, RIF1, RNF43, ROCK1, RPL13A, RPL23, RPL27A, RPL31, RPL37A, RPL7, RPL7L1, RPLP0, RPLP2, RPS11, RPS16, RPS17, RPS20, RPS29, SCAF11, SERBP1, SET, SFPQ, SHPRH, SLC12A2, SLC25A37, SLC38A11, SMAD5, SMARCC1, SMG1, SON, SOX9, SPEN, SPTBN1, SRRM2, SSRP1, ST13, STX16, SULT1C2, SYNE2, TAOK1, TGFBR2, THEM4, THOC2, TLN1, TOMM20, TRAK1, TRIB1, TRIM44, TTC3, URI1, USP34, USP47, VMP1, WAC, WNK1, YME1L1, ZBTB44, ZFP36L1, ZFP36L2, ZKSCAN1, ZNF292, ZNF621
Column: 13046_2026_3668_MOESM1_ESM.xlsx-SData_1-Unnamed_100

Genes (184): AGO2, AHI1, AKAP1, AKAP9, ANO1, ANTXR2, APLP2, ATP1B3, ATP9A, ATRX, ATXN7L3B, BCLAF1, BMP4, C2CD4A, CBX3, CD44, CDK12, CEP72, CHD4, CS, CYB5B, DCLRE1B, DDX5, DNAJB1, DOCK5, DPYSL2, DUSP6, EDN1, EEF1A1, EEF2, EFCAB14, EGR1, EGR3, EIF2S3, EIF3A, EIF3E, EIF4B, EIF4G2, ERBB3, ERGIC3, EXPH5, F5, FADS1, FAM217B, FAM53C, FBL, FOS, FOSB, FOXP1, FUS, G3BP1, GLG1, GLS, HIPK2, HNRNPA1, HNRNPA2B1, HNRNPA3, HNRNPK, HNRNPU, HSP90AB1, HSPA12A, HSPA8, HSPD1, HUWE1, ID2, INTS6, IPO7, IQGAP2, ITGA6, ITPRIPL2, JUN, KHDRBS1, KHSRP, KIF13A, KPNB1, LDLR, LGR4, LRPPRC, LUC7L3, LYZ, MAP2K6, MAT2A, MFHAS1, MSI2, MT-ATP6, MT-CO3, MT-ND1, MT-ND2, MT-ND3, MT-ND4, MYC, NAP1L1, NETO2, NFAT5, NFIA, NFIB, NR1H3, NR4A1, NR4A2, NUCLEOLIN, NUFIP2, PABPC1, PABPN1, PCBP2, PHACTR4, PHF14, PIK3R1, PLA2R1, PNN, PPP2R5E, PPP3CA, PRKX, PURB, PYGB, RALGAPA1, RALGAPA2, RAPGEF5, RBBP6, RBM25, RBMX, ROCK2, RPL13, RPL13A, RPL21, RPL23, RPL23A, RPL27, RPL27A, RPL31, RPL37, RPL37A, RPL38, RPL4, RPL7, RPLP0, RPLP2, RPS11, RPS16, RPS17, RPS20, RPS23, RPS28, RPS29, RPS8, RRBP1, SAMD12, SCAF11, SERBP1, SESN3, SET, SFPQ, SHISA2, SLC12A2, SLC16A1, SLC20A1, SLC2A11, SLC7A11, SLC7A2, SMARCC1, SOWAHC, SOX9, SPEN, SPON1, SPRY2, SRSF6, SUPT20H, SYNE2, TCF7L2, TMC5, TNS4, TOB1, TRERF1, TRIM44, TRIP11, TSPYL2, UBA52, VCP, VHL, VMP1, VPS13C, WWTR1, ZFP36L1, ZFP36L2, ZNF266
Column: 13046_2026_3668_MOESM1_ESM.xlsx-SData_1-Unnamed_101

Genes (182): ABCC3, ACSL3, ACVR2A, ADAR, AHNAK, AHR, ALDH1L1, ANKRD36C, API5, ARGLU1, ARHGAP32, ARHGAP35, ARL15, ASPH, ATP11A, ATRX, BBX, BDP1, CCDC88C, CCN6, CDK13, CHD4, CHD9, CP, CPD, CPVL, CRBN, CTBP1, CTNND1, DCAF7, DDX3X, DPYSL2, EEF2, EGLN1, EGR1, EID1, EIF2AK2, EIF3A, EIF4G2, EXT1, FAM120A, FAM133B, FFAR4, FOS, FOSB, FOXC1, FRMD4B, FUS, G3BP1, GALNT5, GOLGA4, GOLGB1, GOLM1, GOLM2, HADHA, HK2, HNRNPA2B1, HNRNPA3, HNRNPU, HSP90AB1, HSPA12A, HSPA9, HSPD1, HTRA1, IBTK, INTS6, IPO5, IQCB1, ITGA6, JUN, KDM4A, KHDRBS1, LGR4, LONRF2, LPP, LRP5, LUC7L3, MAGED1, MAML2, MAN1A1, MAVS, MINDY2, MSI2, MT-ATP6, MT-CO1, MT-CO2, MT-CO3, MT-CYB, MT-ND1, MT-ND3, MT-ND4, MT-ND5, MTDH, MTNAP1, MUC5AC, MUC5B, MYH9, MYLIP, MYO1E, NAP1L1, NEMP2, NFE2L2, NFE2L3, NIPBL, NKAPD1, NR2F1, NR4A2, NUCLEOLIN, PABPC1, PABPN1, PARP14, PCBP2, PCM1, PDXDC1, PLA2R1, PLCE1, PLEKHA7, PLEKHG1, PNISR, PNN, PPP1R1B, PPP3CA, PPP4R3A, PRKAR2A, RBM39, RBM47, RPL13A, RPL23, RPL27A, RPL31, RPL37A, RPL7, RPLP0, RPS11, RPS17, RPS20, RPS29, RRBP1, SCAF11, SERTAD2, SET, SETD5, SHPRH, SIPA1L1, SLC12A2, SLC35B4, SLC6A20, SON, SORL1, SOWAHC, SOX4, SP1, SPATS2L, SSR1, STX16, SYNE2, TAP2, TCF7L2, TLCD2, TNIK, TNRC6B, TRIM44, TRIP11, TRNP1, TSHZ2, TTC14, TTC3, UBE2G2, UGGT1, VMP1, WDHD1, WDR35, WSB1, WWC1, ZDBF2, ZDHHC20, ZFP3, ZFP36L1, ZIC2, ZKSCAN1, ZNF232, ZNF615
Column: 13046_2026_3668_MOESM1_ESM.xlsx-SData_1-Unnamed_102

Genes (185): ACTR2, AGO3, AHNAK, ANAPC1, ANKRD11, ARFGEF1, ARFGEF3, ARMC1, ATRX, ATXN7L3B, B4GALT5, BCL7A, BIRC6, BPTF, CCAR1, CCNE1, CDC73, CDK12, CDK6, CEP83, CKAP4, CLINT1, CLTC, CMTR2, CS, CSDE1, CUL3, DCAF7, DDX17, DDX46, DHX36, EEF2, EIF3A, EIF3C, EIF4B, EIF5B, EPB41L2, ETV6, FAM120A, FAR1, G3BP1, GARRE1, GK5, GOLGA4, GPATCH4, GTF2I, HDLBP, HEATR1, HNRNPC, HNRNPH1, HNRNPK, HNRNPU, IDH1, IPO7, JUN, KCNE3, KDM5A, KMT2A, LARP1, LCOR, LRP6, LRPPRC, LUC7L3, LYPLA1, MAN1A2, MCM3, MCM4, MEIS2, METAP1, MSH3, MSI2, MT-ATP6, MT-CO1, MT-CO3, MT-CYB, MT-ND1, MT-ND2, MT-ND3, MT-ND4, MT-ND5, MT-ND6, MTDH, MTPN, MYCBP2, NAP1L1, NBR1, NFIA, NFIB, NFKBIZ, NOP56, NRIP1, NSD3, NUCLEOLIN, NUFIP2, OLFM4, OXR1, PABPC1, PABPC4, PABPN1, PDCD11, PDXDC1, PHACTR2, PIK3R1, PKP4, PNN, POLR1B, POLR2J3, PRKCA, PRKDC, PRMT3, PRPF40A, PRRC2B, PRRC2C, PSMD5, PTP4A2, RAD23B, RBBP4, RBM23, RBM26, RBM47, ROCK2, RPL13A, RPL17, RPL21, RPL23, RPL27A, RPL37, RPL37A, RPL38, RPL4, RPL7, RPL7L1, RPLP0, RPLP2, RPS11, RPS16, RPS17, RPS20, RPS29, RRS1, SAMD12, SERBP1, SET, SGPP2, SHROOM3, SINHCAF, SLC12A2, SLFN5, SMAD5, SMARCA4, SOX9, SPTBN1, STARD7, SYNE2, TCAF1, TFRC, TJP2, TMEM245, TMTC2, TNFAIP2, TNRC6B, TOPORS, TPM3, TPM4, TRIM44, TSHZ1, TTC14, TTC3, TUT4, TXNIP, UHMK1, URI1, USP47, VMP1, VPS13A, WDR26, WWTR1, YTHDC1, YWHAB, ZBTB7A, ZC3H13, ZFP36L2, ZNF595, ZNF662, ZNHIT6
Column: 13046_2026_3668_MOESM1_ESM.xlsx-SData_1-Unnamed_103

Genes (187): ABCA1, ACSL1, ADD3, AKAP13, ALDH1A1, APP, AQP5, ARHGAP24, ARHGAP32, ARMCX2, ATF7IP, ATP13A3, ATP1A1, ATXN7L3B, BACE2, BBX, BCAS1, CA12, CAMK2D, CCDC186, CCNG1, CCNI, CDCA7, CDK6, CEACAM1, CLDN2, CLINT1, CMPK1, COL27A1, COLGALT2, CP, CPD, CSDE1, CSNK1A1, CTDSPL, CTNNB1, CYP3A5, DCAF5, DDX17, DMBT1, DPYSL2, DUSP6, EEF2, EGR1, EID1, EIF3E, EIF4A2, EIF4B, EP300, ERCC6, ERICH2, ETNK1, ETS2, FAM120A, FNIP2, FOS, FOSB, FOXA2, FOXJ1, FOXP1, FRMD4B, FRY, GALNT1, GALNT10, GALNT4, GATAD1, GATM, GNE, GNPTAB, GOLGA4, GOLGB1, GOLM1, GOLM2, HERC2, HNRNPU, IQGAP2, IRAK3, ITPRID2, JUN, KIAA0319L, KLHL23, KLHL42, LONRF1, LPP, LYZ, MAP3K2, MAP3K20, MARCKSL1, MEIS2, MT-ATP6, MT-CO1, MT-CO2, MT-CO3, MT-CYB, MT-ND1, MT-ND2, MT-ND3, MT-ND4, MT-ND5, MUC1, MUC5B, MYCBP2, MYLIP, NAP1L1, NBEAL1, NFKB1, NFKBIZ, NIPBL, NR4A2, NRIP1, NSA2, NSD3, NT5C3A, NUDT4, ODAM, PABPC1, PAM, PCBP2, PCDH7, PCMTD1, PIGR, PLEKHA5, PLEKHS1, PNN, POLR2J3, PPM1L, PPP1R1B, PRDM16, PRKCI, PROM1, PTGS2, RAB11B, RPL13A, RPL22, RPL23, RPL27A, RPL31, RPL37A, RPL4, RPL7, RPLP0, RPLP2, RPS11, RPS14, RPS17, RPS20, RPS8, SAMD12, SCD, SIN3A, SKAP2, SLC12A2, SLC40A1, SLC6A6, SORD, SORL1, SPIRE2, STRN3, SULT1C2, SYNE2, TC2N, TCF7L2, TENT5A, TESC, TEX9, TGM2, TIPARP, TLR4, TMC5, TNIK, TNRC6B, TOB1, TRAK1, TRIM44, TRIP11, TRNP1, TTC3, VDAC1, VPS13C, WNK1, ZDHHC20, ZFP36L1, ZKSCAN1, ZMAT1, ZMYM2, ZNF689, ZNF770
Column: 13046_2026_3668_MOESM1_ESM.xlsx-SData_1-Unnamed_104

Genes (190): ABCC3, ABLIM1, ADAM28, ADAMTS6, ADD3, AGAP1, AKAP9, AKIRIN1, ANKRD11, APP, ARSD, ATF7IP, ATM, ATP13A3, ATP1B1, BMPR2, CA12, CAMK2D, CAMK2N1, CANX, CAST, CBX6, CCN2, CD24, CD44, CDCA7, CDH1, CEACAM6, CELF1, CEP126, CFAP70, CHMP4B, CLINT1, CLMN, CRACDL, CREG2, CSDE1, CXADR, DDX17, DDX6, DGKH, DPYSL2, DUSP18, DUSP6, DYNC1LI2, EDEM3, EEF1A1, EFNA5, EHBP1, EIF3A, ENC1, ENOSF1, ERBB3, ERBIN, ETNK1, ETV4, FAM120A, FAM120AOS, FOSB, FOXA2, FUS, GABRP, GALNT4, GALNT5, GATAD1, GK5, GLUD1, GLUL, GNAQ, GNB1, GOLIM4, GPRC5A, GPRC5B, HMGCS1, HNRNPC, HNRNPK, HNRNPU, HSD17B12, HSPD1, INAVA, IQGAP2, IRS1, JUN, KCTD18, KIF3B, KLF6, KRT4, LAMC1, LEPROT, LIPH, LMO4, LYPLA1, MAP3K20, MAP3K5, MEIS2, MFHAS1, MGAM2, MSMO1, MT-ATP6, MT-ATP8, MT-CO1, MT-CO2, MT-CO3, MT-CYB, MT-ND1, MT-ND2, MT-ND3, MT-ND4, MT-ND4L, MT-ND5, MT-ND6, MTHFR, MYH14, NAP1L1, NFAT5, NIPBL, NPNT, NR2F1, NR2F2, NTN4, ONECUT2, OSBP, PABPC1, PAPSS2, PC, PCYOX1, PDXDC1, PHACTR2, PIGR, PIK3C2G, PLEKHS1, PNN, PPP2R5E, PROM1, PTAR1, PTPRF, RALGAPA2, RFX7, ROCK1, RPL13A, RPL23, RPL27A, RPL31, RPL37A, RPLP2, RPS11, RPS17, RPS20, RPS29, SCP2, SEPHS2, SKAP2, SLC12A2, SLC35F5, SLC3A1, SLC40A1, SORL1, SOX9, SPAST, SQLE, SREK1, STEAP4, SUCLG2, SYNE2, TEAD1, THOC2, TM9SF3, TMC5, TMEM120B, TMEM123, TMEM38A, TNFRSF11B, TNRC6B, TOB1, TRAK2, TRAM1, TRIB1, TRIM2, TTC3, TUG1, USP34, WSB1, ZBTB7A, ZDHHC9, ZFP36L1, ZFP36L2, ZKSCAN1, ZNF207, ZNF37A, ZNF518A
Column: 13046_2026_3668_MOESM1_ESM.xlsx-SData_1-Unnamed_105

Genes (192): ABLIM1, ACTR2, ADGRG6, AHNAK, AHR, AKAP13, AKAP9, ANKRD36C, APLP2, APOL6, APP, ARFGEF3, ARGLU1, ARHGAP5, ARID1B, ASPH, ATP1B1, ATRX, BAZ2A, C1GALT1, C6orf62, CANX, CCNL1, CD164, CD24, CD46, CD55, CDH1, CDK6, CELF1, CEMIP2, CFLAR, CFTR, COPA, CP, CPD, CREBRF, CTNNA1, DDX17, DDX3X, DDX5, DSP, DST, EGR1, EIF3A, EIF4A2, EIF4EBP2, ENC1, ERBB3, ERRFI1, ETNK1, FAM120A, FNIP2, FOS, FOSB, FOXP1, FUS, FUT9, G3BP1, GCC2, GFPT1, GNAQ, GNE, GOLGB1, GOLM1, GOLM2, GPRC5A, GTF2I, HERC4, HIPK2, HNRNPH1, HNRNPK, HNRNPU, IGF1R, INPP4B, IQGAP1, IRF2BP2, IRS1, ITGA6, ITGAV, ITGB1, ITPR2, JUN, KLF5, KLF6, KLHL24, LCOR, LDLR, LPP, LRP5, LRRFIP1, MACF1, MAFF, MAP3K1, MAP3K2, MAP3K5, MBNL1, MCL1, MEIS2, MKLN1, MSI2, MT-ATP6, MT-CO1, MT-CO3, MT-ND1, MT-ND2, MT-ND3, MT-ND4, MT-ND6, MUC5AC, MUC5B, MUC6, MYH9, N4BP2L2, NAP1L1, NECTIN3, NF1, NFIA, NFIB, NFKBIZ, NR4A2, NRIP1, NUFIP2, PABPC1, PDLIM5, PDZD8, PHC3, PHF3, PHIP, PIGR, PLEKHS1, PNISR, POLR2J3, PPM1L, PPP1R9A, PROM1, PSAP, PTBP3, PTPN12, PUM1, QSOX1, RAB11FIP1, RANBP2, RBM39, RERE, RNF213, RPL13A, RPL23, RPL31, RPS11, RPS17, RPS20, RUNX1, SAV1, SCD, SF1, SHROOM3, SLC12A2, SLC35F5, SLC40A1, SOX9, SPTBN1, SYNE2, TAPBP, TCF7L2, TEAD1, TES, TGM2, TGOLN2, TM9SF3, TMC5, TMEM123, TMPRSS2, TOX3, TRAK1, TRIM44, TRIM56, TTC3, TUG1, TXNIP, UGCG, VMP1, VPS13C, WSB1, WWC1, YBX3, ZBTB44, ZFP36L1, ZFP36L2, ZKSCAN1, ZNF292, ZNF638
Column: 13046_2026_3668_MOESM1_ESM.xlsx-SData_1-Unnamed_106

Genes (193): ADAM10, ADAM28, ADAM9, ADD3, AHR, AKAP9, ALCAM, ANKRD12, ANKRD36C, ANO6, APLP2, APOL1, ARHGAP5, ARRDC3, ASPH, ATF4, ATP1B1, ATP2A2, ATP9A, ATRX, B4GALT6, BAZ2A, CA12, CANX, CCNG2, CCNI, CCNL1, CD46, CDC42BPA, CDH1, CDK13, CFLAR, CHD2, CLK1, COL6A1, CP, CPD, CPEB4, CTNNB1, CTNND1, CTSD, DAZAP2, DDX17, DDX3X, DOCK5, DSG2, DST, DYRK2, EGLN3, EIF3A, EIF4A2, EIF4B, ENC1, ERMP1, ERO1A, ESCO1, ETNK1, F11R, FNDC3B, FNIP1, FOSL2, FREM2, GCC2, GLUL, GNS, GOLM2, GTF2I, HMBOX1, HNRNPH1, HOXA3, IDS, IL6ST, INPP4B, INSIG1, INSIG2, IRAK3, ITGA2, ITGA6, ITGB1, ITGB8, IVNS1ABP, JMJD1C, KAT6B, KDM3A, KDM5B, KIDINS220, KLF5, KMT2A, LAMC1, LARP4B, LCOR, LEMD3, LGALS8, LPP, MACC1, MACF1, MAP3K2, MDM2, MED13L, MEIS2, MINDY2, MON2, MT-ND1, MT-ND2, MT-ND6, MUC1, MUC16, MUC5B, N4BP2L2, NCOA3, NDRG1, NFAT5, NFIA, NFKBIZ, NPEPPS, NUFIP2, OGA, OGT, P4HA1, PABPC1, PAM, PCDH7, PDZD8, PGK1, PGM2L1, PHC3, PJA2, PLAT, PLCG2, PLOD2, POLR2J3, PPP1CB, PROM1, PSAP, PTGS2, PTPRF, QSOX1, RAP2B, RBM5, RND3, RNF128, RORA, RPGR, SAT1, SCAF11, SCD, SDC4, SEMA3C, SERINC3, SERINC5, SESN3, SF1, SH3BP2, SKAP2, SLC11A2, SLC12A2, SLC16A7, SLC25A37, SLC2A1, SLC38A2, SLC40A1, SLC44A5, SLC5A3, SLC6A8, SLFN5, SMG1, SP3, SREK1, ST3GAL1, STARD4, STEAP2, STX16, SYNE2, TBL1XR1, TCF7L2, TM9SF3, TMEM123, TMPRSS4, TNRC6B, TOR1AIP2, TRIM56, TSHZ2, UHMK1, VEGFA, VMP1, WSB1, ZFP36L1, ZKSCAN1, ZMYND8, ZNF207, ZNF292, ZNF33A, ZNF638
Column: 13046_2026_3668_MOESM1_ESM.xlsx-SData_1-Unnamed_107

Genes (194): ADAR, ANKRD11, APLP2, ARGLU1, ARHGAP29, ARHGAP5, ARHGEF12, ARL4A, ASH1L, ASNS, ATAD2, ATF3, ATP2B1, ATRX, BCLAF1, BIRC3, BIRC6, BPTF, BRCA1, CAB39, CAPRIN1, CCL20, CDV3, CEP350, CERS6, CGN, CHD2, CHMP2B, CLDN1, CLINT1, CREB5, CXADR, CXCL1, CXCL2, CXCL3, CXCL5, CXCL8, DDX5, DDX6, DGKH, DSP, DST, EIF2AK2, EIF3A, EIF4A2, EIF4G2, EPCAM, EPS8, FAM111A, FAM120A, FAM133B, FAT1, FILIP1L, FRMD4A, FUS, GALNT4, GCC2, GFPT1, GLS, GOLGA4, GSPT1, HDAC9, HNRNPA2B1, HNRNPA3, HNRNPAB, HNRNPC, HNRNPD, HNRNPK, HNRNPU, HOXA13, HSPA9, ICAM1, IFI6, IL32, IMPA1, IRF1, ITGB8, ITPRID2, JAG1, KAT6A, KLF5, KMO, KPNA4, KPNB1, KTN1, LACTB2, LCOR, LIMA1, LMO4, LRATD1, LRRC49, LRRFIP1, MAP3K5, MARCKS, MED13L, MET, MKLN1, MMD, MT-ND6, MTHFD2, MX1, MYOF, N4BP2L2, NASP, NFIA, NFIB, NFKB1, NFKBIA, NFKBIZ, NKTR, NMUR2, NPNT, NRIP1, NTRK2, NUCKS1, NUFIP2, NUP58, PAK2, PARP14, PDZD8, PI3, PIGR, PKP2, PLAC8, PLBD1, PNN, PNPT1, PPP2R5E, PPP3CA, PPP4R3A, PRRC2C, PTGS2, PTPN12, QKI, RAB11FIP1, RAB3IP, RASSF6, RB1CC1, RBM25, RBM39, RCAN1, RFC3, RGS2, RIF1, RND3, RNF19A, RNF213, ROCK2, RPS17, RPS20, RRBP1, RRM2, RSF1, RSRC2, SAMHD1, SAV1, SEMA3C, SERPINE2, SET, SHROOM3, SLC25A36, SLC38A2, SLC6A20, SLFN5, SLMAP, SNRNP27, SP100, SRGAP1, STAT1, STK39, STOM, SUZ12, SVIL, TAF15, TAX1BP1, TEAD1, TM4SF20, TNFAIP2, TNFAIP3, TNFAIP6, TNPO1, TPM1, TPM3, TRA2A, TRIM44, TSPAN3, TSPAN8, TXNIP, USP10, YWHAG, YWHAZ, ZFP36L1, ZNF217, ZNF638
Column: 13046_2026_3668_MOESM1_ESM.xlsx-SData_1-Unnamed_108

Paper: PMC12998334 (part 6 of 6)
